Paper: PMC8487584
Source: Rummagene, which extracts columns of genes from supplementary tables. Genes are given as human symbols even where the study used another organism, and not in the table's order.

Column: 13023_2021_Article_2050.nxml--Unnamed_0
Caption: significantly higher in patients than in controls: IL1-ra (0.002646), IL-2 (p 0.027678), IL-4 (p 0.01798**3**)  Mean of cytokine values in patients and controlsMean ± DSIL1-raIL-2IL4IL6IL-7IL-10IL-15EotaxinG-CSFIP-10
Genes (7): IL15, IL10, IL2, IL6, IL4, CXCL10, IL7
